Paper: PMC8195367 (part 2 of 2)
Gene lists read by software from the paper's tables and supplementary files (Rummagene). Names were converted to human gene symbols, whatever the organism studied; row order is not kept.

Column: pcbi.1009044.s017.xlsx-Table_S7-Unnamed_225
Genes (94): ABCC9, ACTA2, ACTG2, ANGPTL1, AOC3, ARHGAP20, ASB5, ATP1A2, BMERB1, BOC, C1QTNF7, CACNA1C, CALD1, CASQ2, CLIP3, CNN1, CNRIP1, CPED1, CSRP1, CYBRD1, DACT3, DES, DIXDC1, DNAJB5, ECM2, ECRG4, FERMT2, FGF7, FHL1, HSPB2, HSPB7, HSPB8, IGFBP7, IRAG1, JAM2, JPH2, KANK2, KCNMA1, KCNMB1, LDB3, LIMS2, MAMDC2, METTL24, MFAP4, MGP, MITF, MRGPRF, MSRB3, MYH11, MYL9, MYLK, MYOC, MYOCD, NEGR1, NEXN, NIBAN1, OGN, OMD, PALLD, PARVA, PDE1A, PDE5A, PDLIM3, PDZRN4, PGM5, PGR, PLN, PODN, POPDC2, PPP1R12B, PRELP, PRICKLE2, PRKG1, PTGER3, PYGM, RASL12, RCAN2, SCN7A, SCRG1, SGCA, SGCD, SLC24A3, SORBS1, SPARCL1, SSPN, SYNM, SYNPO2, TAGLN, TGFB1I1, TMEM47, TNS1, TSPAN2, ZBTB47, ZCCHC24

Column: pcbi.1009044.s017.xlsx-Table_S7-Unnamed_234
Genes (99): ADAMTS1, ADRB3, AFF3, ARHGAP6, ASPA, AVPR2, BMX, C16orf89, CASP12, CAV1, CCDC3, CCM2L, CD1C, CD300LG, CD34, CDH19, CLEC1A, CMA1, CMTM5, COL21A1, CPA3, CRTAC1, CTSG, ECSCR, FABP4, FAM110D, FCER1A, FHL5, FMOD, FOXF2, GAPT, GDF10, GFRA2, GGTA1, GIMAP1, GIMAP6, GIMAP8, GJA5, GPBAR1, GSN, GYPE, HPSE2, HRC, HTR2B, IL17B, IL33, ITGA9, ITIH5, ITM2A, ITPKB, ITPR1, KCNAB1, KCNIP1, KLF2, LEFTY2, LGI4, LRRC70, LTC4S, MEOX1, MUSTN1, NIBAN1, NR2F1, NRIP2, P2RY14, PALMD, PDK4, PENK, PPP1R14A, PTGDS, PTPN5, RAI2, RAMP2, RAMP3, RASGRP2, RASIP1, RBPMS2, RGS5, RGS9, SEMA3G, SH3BP5, SHE, SLC2A4, SLC8A1, SMTN, SOX17, SRL, SYPL2, SYT15, TACR1, TAL1, TAMALIN, TPSAB1, TPSB2, TSC22D3, TXLNB, USHBP1, VIP, WFDC1, ZNF835

Column: pcbi.1009044.s017.xlsx-Table_S7-Unnamed_243
Genes (100): AUNIP, AURKA, AURKB, BIRC5, BLM, BUB1, BUB1B, CALCOCO1, CCDC150, CCNA2, CCNB1, CCNB2, CCNF, CDC20, CDC25A, CDC25C, CDC45, CDCA2, CDCA3, CDCA5, CDCA8, CDK1, CDT1, CENPA, CKS2, COX7A1, DBF4, DSCC1, E2F1, EME1, ERCC6L, ESPL1, EXO1, EZH2, FANCA, FANCI, FOXM1, GINS1, GTSE1, HJURP, HROB, KIF11, KIF15, KIF18A, KIF18B, KIF2C, KIF4A, KIFC1, KNSTRN, MAD2L1, MCM10, MTFR2, MYBL2, NCAPG, NCAPH, NDC80, NEK2, NUF2, NUSAP1, OIP5, ORC1, ORC6, PARPBP, PIF1, PLK1, PLK4, POLQ, PPM1G, RAD51, RAD51AP1, RAD54L, RANBP1, RECQL4, RFC4, RUMY2, RUMY4, SGO1, SHCBP1, SKA1, SKA3, SNRPD1, SPAG5, SPC25, SYNPO, TACC3, TEDC2, TICRR, TIMCC, TK1, TNS2, TONSL, TPX2, TRAIP, TRIP13, TROAP, TTK, UBE2C, UBE2T, ZBTB4, ZWINT

Column: pcbi.1009044.s017.xlsx-Table_S7-Unnamed_252
Genes (96): ABCD2, ABLIM3, ACSM5, ACTL6A, ACTR3B, AFF3, ANKRD29, ARHGEF3, BCL2L12, BZW2, C21orf58, CAST, CBX2, CCDC34, CCSER2, CD1C, CDK4, CELF2, CEP72, CH25H, CHURC1, CIT, CLEC10A, CREBL2, DENND2B, DNMT3B, DORIP1, DPH2, DSTN, DUSP1, ECE2, EDA2R, EHMT2, ELAVL1, ERAL1, FAM111B, FAM13C, FANCG, FARSB, FIGNL1, GADD45B, GCSAML, GIMAP5, GINS3, GNAL, GNG7, HAUS8, HDC, HDGF, HMBS, HSD11B1, IL16, IL33, ITM2B, KHDRBS1, LEPR, LONRF2, LYST, MAOB, MARF1, MEN1, MEX3A, MMS22L, MRPL47, MYADM, NFASC, P2RY13, PRIM1, PRKN, PTGDS, RAMP3, RARRES2, RASGRP2, RDM1, RNFT2, RUVBL2, SAC3D1, SCRIB, SLBP, SLC25A33, SNRPD3, SP100, SRSF9, STARD13, STEAP4, SYT15, TCF3, TEDC1, TMEM97, TRIM28, UMPS, UNG, USP39, VWA5A, YPEL2, YPEL5

Column: pcbi.1009044.s017.xlsx-Table_S7-Unnamed_261
Genes (97): ALYREF, ATAD2, ATAD3A, ATAD5, BEND3, BRCA1, C5orf34, CCDC138, CCDC18, CCNE1, CCNE2, CCT5, CDCA4, CDCA7, CENPI, CENPL, CENPN, CENPU, CENPW, CHAF1B, CHEK1, CIP2A, CKAP2, CKAP2L, CKS1B, CLSPN, CPSF3, CRY2, CSE1L, DBF4B, DDX39A, DNAJC9, DONSON, DSN1, DTYMK, E2F7, E2F8, ECT2, ESCO2, FBXO5, GEN1, GMNN, HMGA1, HMGB3, HNRNPL, ILF2, INCENP, KIF20B, KIF4B, KNTC1, LIN9, LYAR, MCM3, MCM4, MCM5, MCM6, MSH2, MTBP, NCAPD2, NCAPG2, NOC2L, NOLC1, NSD2, NUP85, PA2G4, PCNA, POLA2, POLE2, POLR2D, POP1, PPAT, PPM1G, RAN, RBM28, RCC1, RCC2, RFC5, RRM2, SAPCD2, SASS6, SGO2, SKP2, SMC4, SPDL1, SSRP1, STIL, SUV39H1, TAF5, TBC1D31, TIPIN, TMPO, TOPBP1, UCK2, WDHD1, XRCC3, ZGRF1, ZNF695

Column: pcbi.1009044.s017.xlsx-Table_S7-Unnamed_270
Genes (97): ADARB1, ADGRB3, AMOTL1, ANGPTL7, APCDD1L, ARMCX1, ASB5, BCHE, BGN, C14orf132, C1orf210, CALHM2, CAP2, CBX1, CCN5, CDC42EP3, CDH11, CHRD, CLIP4, COL1A2, COL3A1, CRB3, CRYAB, DENND5A, DZIP1, EVC, EVC2, F13A1, FAM180A, FGF1, FGFR1, GDF6, HHIPL1, IGFBP4, IGFBP6, KATNAL1, KCNA1, KCNB1, KIAA1614, KLHL38, MAP7D1, MARVELD1, MCC, MDFIC, MFAP5, MPDZ, MSC, MXRA7, NACAD, NCS1, NGF, NIBAN1, NPTX1, NUDT10, NUDT11, NXN, NXPH3, P4HA3, PCDH10, PCDH9, PDLIM4, PHLDB2, PHYHIP, PKD2, PLP1, PNMA8B, PRICKLE1, PRICKLE2, PRKD1, PRNP, PSD, PTH1R, RASSF8, RBM47, REEP2, RGMA, RTL8B, SFRP1, SFRP4, SLIT2, SLITRK3, SPARC, SPART, SPEG, SPOCK1, ST8SIA1, SULF1, TCEAL2, TCF7L1, TIPE3, TMEM125, TMEM200B, TMEM59L, TRPC1, TUBA1A, WWTR1, YPEL4

Column: pcbi.1009044.s017.xlsx-Table_S7-Unnamed_279
Genes (95): ABCA9, ADAMTSL3, ADCY5, ADCYAP1, ADGRB3, AHNAK2, ANGPTL7, ANKRD35, ANTXR2, BHMT2, BMERB1, C14orf132, CACNA1C, CACNA1H, CACNA2D1, CCN5, CDC42EP3, CDO1, CMA1, CTSG, CTSO, CYS1, DNAAF9, EML1, EVC, FAM180A, FAT4, FBXL22, FBXO32, FCER1A, FGF2, FOXF1, FOXP2, FYCO1, GALNT15, GALNT17, GPRASP1, GREM2, GRIN2A, HCFC2, IL1R1, ILK, ITGA7, ITPR1, KCNB1, KIAA1614, LRRK2, LRRN4CL, LTBP2, MFAP5, MICU3, MITF, MS4A2, MXRA7, MYOC, MYOCD, NCAM2, NHSL2, NIBAN1, NPTX1, NXPH3, PCDH7, PCDHGB7, PDE5A, PDE7B, PEG3, PENK, PHLDB2, PJA2, PKD2, PLCL1, PLP1, PLSCR4, PPP1R12B, PRICKLE2, PRIMA1, RASSF8, RGMA, RNF180, RSPO2, SAMD4A, SGIP1, SLIT2, SORBS1, SULF1, SYPL2, TIPE3, TMEM47, TSPAN2, VCL, WBP1L, WSCD2, WWTR1, ZDHHC15, ZNF835

Column: pcbi.1009044.s017.xlsx-Table_S7-Unnamed_288
Genes (98): AKAP12, AMPH, ANKRD35, ANKRD53, APBB1, ARHGAP24, C1QTNF3, C4A, CAND2, CCDC102A, CDC42EP3, CDH23, CHSY3, CLIC4, CNTN4, COL10A1, COL1A1, CORO2B, CTHRC1, CTIF, CYGB, DLC1, DSEL, EFS, EMP3, EXTL1, FAM110B, FAM229B, FGF1, FGFR1, FOXS1, GALNT16, GDF5, GHR, GLIPR2, GLRB, GPR162, GRID1, HHIPL1, HLX, IGFBP6, JCAD, JPH4, KCNA1, KCNB1, KCNK2, LBH, LDOC1, LOC728392, LRRK2, MAGEH1, MAP1B, MICU3, MSC, MXRA7, NACAD, NGF, NOX4, NPAS3, NPR3, NR3C1, NTM, NXN, PAPLN, PCDH7, PDE7B, PDLIM4, PIANP, PLEKHO1, PLXDC1, PNMA8A, PRPH2, RELN, SAMD11, SCARA3, SDC2, SGIP1, SLC22A17, SLC45A1, SMARCD3, SPART, SUSD5, SV2B, TCEAL5, TCF7L1, TMEM200B, TMEM59L, TRPC1, TSHZ2, TSPAN4, TTC28, TUB, TUBA1A, WBP1L, WIPF1, ZBTB16, ZCCHC18, ZNF853

Column: pcbi.1009044.s017.xlsx-Table_S7-Unnamed_297
Genes (100): ABCA6, ABCA8, ABCA9, ABI3BP, ACKR1, ADAMTS8, ADCY2, ADCY5, AGTR1, ANGPTL7, ARHGAP31, ARMCX1, AXL, BCHE, BHMT2, BNC2, C1QTNF2, CACNA1H, CADM3, CAVIN1, CFL2, CILP, CLEC14A, CLMP, COLEC12, CRISPLD2, CRYAB, CYP1B1, DAAM2, DCN, DDR2, DIPK2B, EHD2, EMCN, EPHA3, FAM107A, FBXL7, FGF10, FLRT2, FXYD6, GFRA1, GLI3, GNAO1, GPIHBP1, GRIK5, HIC1, HPGDS, HTR2A, IGF1, IL1R1, KCNK3, KCNT2, KLHL4, LAMA2, LAYN, LDB2, LRCH2, LRRC4C, MAP6, MEOX2, MMRN1, MYCT1, MYOM1, NEXMIF, PALMD, PDZRN3, PEG3, PHLDB1, PKNOX2, PLA2G5, PLIN4, PMP22, PRICKLE1, PRKD1, PSD, RBMS3, RECK, RNF150, RSPO1, S1PR1, SCN4B, SELP, SHISAL1, SLIT3, SLITRK3, SNED1, SOD3, SORCS1, SYNE1, TACR2, TCF21, TIMP3, TLL1, TMEM100, TNFSF12, TNXB, TSHZ3, ZBTB16, ZFPM2, ZNF385D

Column: pcbi.1009044.s017.xlsx-Table_S7-Unnamed_306
Genes (99): ABHD11, ABHD17C, ADGRF1, ADGRG1, ANO9, ARHGAP8, ATP8B1, BAIAP2L1, BIK, C1orf116, C1orf210, C2orf15, CBLC, CDH1, CGN, CHMP4C, CKMT1A, CKMT1B, CLDN3, CLDN4, CLDN7, CNKSR1, CRB3, DDR1, EHF, ELMO3, EPB41L4B, EPCAM, EPHA1, EPN3, ERBB3, ESRP1, EVPL, EXPH5, F11R, FAAH2, FAM3B, FUT3, FXYD3, GGT6, GRB7, GRHL1, GRHL2, GRHL3, ICA1, IGSF9, ILDR1, INAVA, KRT18, KRT19, KRT7, KRT8, KRTCAP3, LAD1, LCN2, LRRC1, LSR, MACC1, MAP7, MARVELD3, MYH14, NECTIN4, NHSL3, OCLN, PAK6, PGCKA1, PKP3, PLA2G4F, PLLP, PLS1, PROM2, PRR15L, PRR5-ARHGAP8, PRSS22, PRSS8, RAB17, RBBP8NL, RBM24, S100A14, SACK1B, SACK1F, SACK1H, SAMD12, SCGB2A1, SDCBP2, SOWAHB, SPINT1, SPINT2, ST14, TACSTD2, TJP2, TMC4, TMC5, TMEM125, TMEM45B, TMPRSS2, TMPRSS4, USP43, ZNF165

Column: pcbi.1009044.s017.xlsx-Table_S7-Unnamed_315
Genes (94): ABCA6, ABI3BP, ACSM5, ADAMTS1, ADAMTSL1, ADGRD1, ADRB3, AFF3, AMPH, AOX1, APBB1, C4A, CCBE1, CCDC88A, CCL21, CD99L2, CDO1, CHSY3, CLEC10A, CLEC4G, CORO2B, CYRIA, CYTL1, DLC1, DLG2, EDNRA, ENPP2, ETS1, EVL, F8, FEZ2, FGF10, FGF2, FGL2, FNBP1, FOLR2, FZD4, GALNT15, GIT2, GJA5, GPR162, GPR183, GPRASP1, GRID1, HEYL, HLX, HSD11B1, HTR2A, HVCN1, IL16, ITGA7, JCAD, JPH4, KCNT2, KIF17, LRFN5, LRRC8C, MAGEH1, MAP3K12, MAP6, MYOZ3, P2RY12, PALM2AKAP2, PLCL1, PLXDC1, POU6F1, PRKCB, PTGFR, PTPN5, RASGRP4, RGL1, RGS2, RTL5, S1PR3, SAMD4A, SCN1B, SEC23A, SETBP1, SLC16A2, SLC8A1, SORCS1, STX11, SYPL2, TBXA2R, TDRD10, THY1, TMEM273, TSC22D3, TSPAN18, TTC28, TTYH2, TXLNB, VAMP5, ZNF25

Column: pcbi.1009044.s017.xlsx-Table_S7-Unnamed_324
Genes (99): ACSS3, ADAMTS1, ADRB3, AMPH, ANGPT1, ANKS1B, APBB1, ATL1, ATP1B2, C1QTNF3, CAP2, CDH19, CNGA3, CNKSR2, COMP, CORO2B, CRTAC1, CTIF, DCLK2, DMGDH, DPP6, DSEL, EVC2, FABP4, FAM110B, FAM229B, FAP, FBLN1, FEZ1, FGFR1, GDF5, GDF6, GJA5, GLRB, GPRASP2, GRID1, HEYL, HSD17B6, JPH4, KCNA1, KCNAB1, KCNIP1, LDOC1, LEFTY2, LGI4, LMCD1, LOC728392, MAB21L2, MEIS2, MICU3, MORN5, MPPED2, MYOZ3, NACAD, NLGN1, NOX4, NPAS3, NPR1, NPR3, NPTX1, NUDT10, OLFML2B, P4HA3, PCDH9, PCDHGA2, PDZD4, PLCXD3, POU6F1, PRPH2, PTGFR, PTH1R, PTPN21, RELN, RGL1, RGS5, RIC3, RORA, SCN3B, SDC2, SEMA3G, SH3PXD2B, SLC45A1, SMARCD3, SPART, ST8SIA1, SUSD5, SV2B, TCEAL5, TCEAL6, THBS2, TMEM200B, TRPC1, TTC28, TUBA1A, TXLNB, UBE2QL1, VCAN, ZNF454, ZNF626

Column: pcbi.1009044.s017.xlsx-Table_S7-Unnamed_333
Genes (97): ABCC9, ABI3BP, ACTA2, ADAM33, AKAP6, ANGPTL1, ANK2, AOC3, ATP1A2, BNC2, BOC, C1QTNF7, C7, CALD1, CASQ2, CAVIN1, CHRDL1, CLIP3, CNN1, CNRIP1, CPED1, CSDC2, CSRP1, CYBRD1, DACT3, DCN, DNAJB5, DPT, ECM2, ECRG4, EHD2, EMILIN1, FBLN5, FBXL7, FERMT2, FGF7, FHL1, FILIP1, FLNA, GLT8D2, GSTM5, HAND2, HSPB6, HSPB7, INMT, IRAG1, JAM2, JAM3, JPH2, KANK2, KCNMB1, LAYN, LIMS2, LMOD1, LRRN4CL, MFAP4, MGP, MRGPRF, MSRB3, MYH11, MYL9, MYLK, NAP1L3, NEGR1, NEXN, OGN, OMD, PALLD, PDE1A, PDLIM3, PDZRN4, PGM5, PGR, PLN, PODN, PRELP, PTGER3, PTGIS, RASL12, RSPO3, RUNX1T1, SCN2B, SCN7A, SCRG1, SGCA, SGCD, SPARCL1, SSPN, STON1, SYNPO2, TAGLN, TCEAL7, TGFB1I1, TNS1, TSHZ3, ZCCHC24, ZFPM2

Column: pcbi.1009044.s017.xlsx-Table_S7-Unnamed_342
Genes (95): AARD, ABRA, ADCYAP1, ADD1, AKAP12, AKT3, ANKRD35, ASTN1, BEND5, BMP3, C3orf70, CACNB2, CAND2, CASQ1, CCDC85A, CDC42EP3, CDO1, CFL2, CLIC4, CNR1, CXCL12, CYP21A2, DCAF12L2, DIP2C, DIRAS1, DMD, DMPK, EML1, EPM2A, FGF2, FOXN3, FOXP2, GHR, GNG7, GPR162, GRIN2A, GYPC, HLF, ILK, ITGA8, KCTD8, KIAA1614, LCN6, LDLRAD4, LGI1, LIX1L, LONRF2, MAGI2, MAPK4, MASP1, MEDAG, MFAP5, MYOT, MYOZ2, NBEA, NCAM2, NFASC, NPAS4, NTN1, OSR1, P2RX1, PCP4, PDE1B, PDLIM4, PHLDB2, PLEKHO1, PMP2, POPDC1, PPP1R3C, PRIMA1, PRUNE2, PTCHD1, RAB9B, RBFOX3, RBM24, RBPMS, REEP1, REEP2, RGS2, RIMS1, RNF112, ROR2, RYR3, S1PR3, SAMD4A, SCARA3, SEMA3E, SGIP1, SH3BGR, SLMAP, SNAP25, SOBP, TACR2, TMOD1, VXN

Column: pcbi.1009044.s017.xlsx-Table_S7-Unnamed_351
Genes (98): AKAP6, ALYREF, AR, ARHGEF39, ASF1B, ASPM, BORA, CBX7, CDC7, CDKN3, CENPF, CENPH, CENPK, CENPU, CEP55, CHAF1A, CHEK2, CHTF18, COL14A1, CRY2, DBF4B, DDIAS, DEPDC1, DEPDC1B, DIP2C, DLG2, DNA2, DSN1, DTL, DTYMK, FANCD2, FAXDC2, FOXN3, FXYD1, GINS2, GINS4, GNG7, GSTM5, H2AX, H2AZ1, HELLS, HMGB2, HMMR, HNRNPA2B1, INMT, INSYN1, IQGAP3, ITIH5, KIF14, KIF20A, KIF22, LIG1, LMNB1, LMNB2, MCM2, MCM7, MELK, MIS18A, MKI67, MND1, MPDZ, NAP1L3, NASP, NCAPG2, NEIL3, NUDT1, PIMREG, POC1A, POLA2, POLD1, POLE, PTTG1, RAD54B, RAI2, RCC1, RFC2, RFC3, RNASEH2A, RUMY1, RUNX1T1, SAPCD2, SASS6, SFRP4, SNRPA1, SRRT, SRSF2, STIL, STMN1, SUV39H1, TUBB, TYMS, UBE2S, UHRF1, XRCC2, XRCC3, ZBTB47, ZGRF1, ZNF423

Column: pcbi.1009044.s017.xlsx-Table_S7-Unnamed_360
Genes (100): ACTA2, ADAM12, ADAM33, ADAMTS12, APCDD1L, BGN, C1QTNF7, CACNA1C, CALD1, CCN4, CDH11, CHSY3, CILP, CLMP, CNN1, CNRIP1, COL10A1, COL11A1, COL12A1, COL14A1, COL1A1, COL1A2, COL3A1, COL5A1, COL5A2, COMP, CPXM1, CRISPLD2, CTHRC1, CXCL12, DACT3, DCN, DPT, ECM2, EDNRA, EMILIN1, FAM180A, FAP, FBLN1, FLRT2, GAS1, GLT8D2, GSTM5, HEYL, HIC1, INHBA, ITGA11, LAMA2, LMCD1, LOXL1, LTBP2, MEDAG, MFAP2, MFAP4, MFAP5, MFRP, MMP11, MMP14, MMP23B, MN1, MRGPRF, MSRB3, MYL9, NTM, OGN, OLFML1, OLFML2B, OLFML3, OMD, P4HA3, PDGFRA, PDGFRB, PLAC9, PLXDC1, PMP22, PODN, PODNL1, PRELP, PRRX1, PTGIS, RCN3, ROR2, SERPINF1, SERPINH1, SFRP4, SPARC, SRPX, SRPX2, SULF1, SVEP1, TAGLN, TCEAL7, TGFB1I1, THBS2, THY1, TWIST1, TWIST2, VCAN, ZCCHC24, ZNF469

Column: pcbi.1009044.s017.xlsx-Table_S7-Unnamed_369
Genes (99): ACTA2, ACTG2, ADAM33, ANGPTL1, AOC3, ARHGAP31, ATP1A2, BMX, BOC, CACNA1C, CASQ2, CCDC3, CCDC69, CD79B, CHRDL1, CNN1, CNRIP1, COL14A1, CXCL12, CYBRD1, DACT3, DES, DPT, EBF1, ECM2, EFEMP1, FAM162B, FBLN5, FGF7, FILIP1, FOXF1, GGTA1, GNA14, HIC1, HRC, HSPB6, HSPB7, IL33, IRAG1, ITIH5, JAM2, JAM3, KCNMB1, LDB3, LIMS2, LMOD1, MEF2C, MEOX2, MFAP4, MGP, MRGPRF, MSRB3, MUSTN1, MYH11, MYL9, MYLK, NFASC, NOTCH4, NRIP2, NXPH3, OGN, OLFML1, OMD, PDE1A, PDE2A, PDGFRB, PLA2G5, PLN, PLPP1, PODN, POPDC2, PPP1R14A, PRELP, PTGDS, PTGER3, PTGIS, PYGM, RASL12, RGS5, RGS7BP, RHOJ, RSPO3, RUNX1T1, SCRG1, SGCA, SLCO2A1, SPARCL1, SRPX, SYNPO, SYNPO2, TAGLN, TCEAL7, TCF21, TGFB1I1, TMEM88, TNS1, TSPAN2, ZCCHC24, ZFPM2

Column: pcbi.1009044.s017.xlsx-Table_S7-Unnamed_378
Genes (95): ADHFE1, ADRB2, ADSL, ARHGAP6, ARHGEF37, BBS1, BOP1, BUB3, C16orf89, C8orf76, CCDC137, CCDC86, CD300LG, CDC123, CDC25B, CGNL1, CPEB3, DDN, EBNA1BP2, EFTUD2, EIF2S2, EIF4EBP1, EIF5A, EIF5AL1, ENO1, EXOSC4, EZH1, FAM13B, FBXL17, FBXO8, GABARAPL1, GEMIN6, GNL2, GPR146, H1-5, H2AC12, HAUS7, HBP1, INSYN1, JPT1, KCNA5, KDM1A, LIMCH1, LRRN2, LSM2, MAGOH, MASTL, MEMO1, MRPL9, MRPS5, MTF2, MTHFD2, NATD1, NOP16, NPM3, NRIP2, NUDT5, NUP93, PAFAH1B3, PCDHGB6, PDK4, PEBP4, PES1, PFDN2, PSAT1, PSMA5, PSMB2, PSMD14, PUSL1, PYCR1, RANGAP1, RERGL, RGS7BP, RRP9, SECISBP2L, SF3B6, SLC25A19, SLC52A2, SRM, TBC1D7, TCOF1, TEF, TNNI3K, TTLL4, TUBA1C, TUBG1, VAMP2, WDR4, YARS1, YRDC, ZCWPW2, ZNF385B, ZNF471, ZNF582, ZNF671

Column: pcbi.1009044.s017.xlsx-Table_S7-Unnamed_387
Genes (98): AARD, ACSM5, ADARB1, ADCYAP1, AKAP6, ANTXR2, ARHGAP10, ARHGEF6, ARMCX1, C1QTNF1, CAP2, CCDC89, CD302, CD99L2, CELF2, CLEC10A, CLIC2, CNN3, COL5A2, CPQ, CTSO, CYSLTR1, CYTL1, DENND5A, DTNA, DUSP26, DYNLT5, ETS1, F8, FAXDC2, FBXO17, FCGR2B, FGL2, FNBP1, FOLR2, GFRA1, GIMAP5, GIMAP7, GNG2, GPR146, GPR183, HACD4, HPGDS, HSD11B1, HSD17B6, HVCN1, IL16, ILK, KLF9, LDLRAD4, LEPR, LURAP1, LYVE1, MAB21L1, MAP1LC3C, MAP3K12, MAP7D1, MAPK10, MARVELD1, MS4A2, MTCL3, NFASC, NHSL2, NLGN1, NRXN1, NTNG1, P2RY12, PARVA, PCDH10, PCDHB4, PCDHGB7, PCDHGC3, PLCXD3, PPM1M, PRKCB, PTN, QKI, RAB9B, RARB, RCBTB2, RCSD1, RGS2, RGS22, SAMD4A, SETBP1, SH3BGRL, SH3PXD2B, SOBP, SOX10, SPEG, STARD8, SYNE3, TGFBR2, TMEM273, TRPS1, TSPAN18, TUBB6, ZBTB4

Column: pcbi.1009044.s017.xlsx-Table_S7-Unnamed_396
Genes (98): ARHGAP24, BTBD19, CALHM2, CAV1, CAV2, CCN4, CD59, CHRD, CHSY3, CLIP4, COL10A1, COL12A1, COL1A1, COL1A2, COL3A1, COL5A1, COL5A2, COPZ2, CORIN, CPEB4, CPQ, CX3CR1, CYP7B1, DIO2, DLG4, DYNLT5, ECSCR, ENPP2, EPAS1, EXOSC2, F2R, FAM114A1, FASTKD4, FOXF2, FRY, FZD4, GINM1, GPR21, GPX8, HAUS5, HTR2B, ILF3, JCAD, JHY, LAMP5, LEPR, LEPROT, LIG1, LSM4, LYVE1, MARVELD1, MCC, MDFIC, MID2, MIX23, MMP14, MXRA5, MXRA7, NOP56, NOP58, NPR3, NTM, PCDHGC3, PDGFD, PDGFRA, PEAR1, PLAT, PLPP3, PLXDC1, PODNL1, PPAN, PREX2, PTGS1, RANBP3L, RFC3, RFTN1, RGS9, ROR1, RPS6KA2, SERPINF1, SLC16A2, SMPD4, SNRPF, SPARC, SPOCK1, SRSF1, SULF1, SVEP1, TMEM127, TPSAB1, TPSB2, TRPS1, TSEN54, TSHZ2, TSPAN4, VIM, WDR5, ZMYND19

Column: pcbi.1009044.s017.xlsx-Table_S7-Unnamed_405
Genes (91): ADAMTSL1, AOX1, APOD, ATAT1, BCHE, BCS1L, CCDC14, CCL21, CCNB1IP1, CEP95, CLIC2, CNTN1, CNTN4, COL10A1, COL1A2, CYB5R3, CYRIA, DDX51, DIO2, DNAAF9, DYNLT2, ENPP2, ENTR1, EXOSC5, FAS, FCGR2B, FOLR2, FPR3, GASK1A, GLIS3, GPR183, GPX8, GTF3C5, HACD4, IFIT2, IGFBP5, ING5, ITM2A, KHDC4, LAS1L, LRFN5, MAP3K12, MARVELD1, MDFIC, MDGA1, MMP14, MPDZ, MRPL48, NTN4, PCDH10, PCDHB4, PDGFRA, PI16, PLIN4, PLXDC1, PMPCA, PNMA8B, PRDM8, PTGER2, PXDC1, RBM39, RNPS1, RPS6KA2, RTL5, RTN1, SAFB, SFXN4, SIGLEC6, SLC22A17, SMYD5, SNAPC4, SRL, SURF6, TACR1, TAF1D, TBC1D9, TCN2, TEFM, THOC1, THSD4, TPRKB, TRAP1, TSPAN4, TWIST2, UTP6, WDR74, WDR75, WDR90, WIPF1, ZNF195, ZNF423

Column: pcbi.1009044.s017.xlsx-Table_S7-Unnamed_414
Genes (98): ACTA2, ADAMTSL2, ANO1, AOC3, APOLD1, ARAP3, C1QTNF2, C1QTNF7, CALHM2, CCDC102B, CCDC3, CCL14, CCM2L, CD34, CDH13, CLDN5, CLEC14A, CLEC1A, CLEC3B, COL3A1, COL4A2, COL5A3, CSPG4, CYYR1, DIPK2B, DLL4, EBF1, ECSCR, EDNRA, EFCC1, EMCN, EPAS1, EPHA3, ETS1, EXOC3L1, F2R, FAM110D, FHL5, FOXS1, GIMAP5, GIMAP6, GIMAP7, GIMAP8, GIPC3, GJA5, GJD3, GRAP, GRK5, HEYL, HRC, IRAG1, ITGA10, ITGA8, JCAD, KCNMB1, LDB2, LMOD1, LRRC70, MDFI, MEF2C, MGP, MMRN2, MYCT1, MYH11, MYOCD, NEURL1B, NGF, NOS3, NOTCH3, NOTCH4, NTF3, OLFML2A, OR51E1, PDGFB, PDGFRB, PEAR1, PGF, PLAC9, PLAT, PLEKHG1, PLN, PLXDC1, PODXL, RAMP2, RAMP3, RHOJ, S1PR1, S1PR5, SELE, SLIT3, SNAI1, SOX7, TAGLN, TAL1, TBXA2R, TEK, TMEM255B, USHBP1

Column: pcbi.1009044.s017.xlsx-Table_S7-Unnamed_423
Genes (99): ACTG2, ADCY2, ADRB3, AGTR1, AKT3, AMOTL1, ARHGAP20, ARHGEF25, BCHE, CADM3, CAP2, CFL2, CILP, CLIC4, CNTN1, CPEB1, CRISPLD2, CRYAB, CSRP1, DAAM2, DCLK1, DDR2, DES, DIXDC1, DPP6, DTNA, EPHA6, FERMT2, FGF10, FXYD6, GAS1, GDF5, GNAO1, GPM6A, GRIK5, HSD17B6, HSPB2, HSPB8, IGFBP7, JPH2, KCNK3, KCNMA1, KCNMB1, KLHL4, LDB3, LEFTY2, LONRF2, LRCH2, MAB21L2, MAMDC2, MAP1B, MEIS1, MN1, MORN5, MYOM1, NACAD, NCAM1, NEXMIF, NKAPL, NLGN1, NRXN1, NTRK3, NUDT10, PABPC5, PARVA, PCDH10, PDZD4, PDZRN3, PLA2G5, PLIN4, POPDC1, POPDC2, PRKD1, PRUNE2, PSD, PYGM, RBPMS2, RCAN2, RNF150, ROR2, RYR3, SETBP1, SGCA, SHISAL1, SLC22A17, SLC2A4, SLITRK3, SLMAP, SMTN, SOX10, SPEG, SUSD5, SYNM, TACR2, TGFB1I1, TMEM100, TMEM59L, ZNF25, ZNF385D

Column: pcbi.1009044.s017.xlsx-Table_S7-Unnamed_432
Genes (97): ABCC9, ACTA2, AHNAK2, AMOTL1, ANGPTL1, AOC3, ARHGAP20, ARHGEF25, AXL, BCHE, BNC2, C14orf132, CALD1, CASQ2, CAV1, CAV2, CAVIN1, CDC42EP3, CLCN5, CLIP4, CLMP, CNN1, COLEC12, COPZ2, CSRP1, CYBRD1, DACT3, DDR2, DES, DNAJB5, EHD2, EVC, FBXL7, FERMT2, FGF1, FHL1, FLNA, FLNC, FLRT2, GAS1, GLI3, GLT8D2, HAND2, HSPB7, HSPB8, JPH2, KANK2, KCNMA1, KCNMB1, LAYN, LMOD1, MAMDC2, MARVELD1, MCC, MN1, MRGPRF, MSRB3, MYL9, MYLK, NEXN, NIBAN1, NR3C1, NXN, PALLD, PDLIM3, PDZRN4, PHLDB2, PJA2, PLN, PRICKLE1, PRICKLE2, PRKD1, PRRX1, RBMS3, SGCA, SGCD, SHISAL1, SLC24A3, SLITRK3, SPEG, SPOCK1, SSPN, STON1, SULF1, SYNPO2, TAGLN, TCEAL7, TGFB1I1, TMEM47, TMEM59L, TNS1, TPM2, TSHZ3, TUBB6, WWTR1, ZBTB4, ZFPM2

Column: pcbi.1009044.s017.xlsx-Table_S7-Unnamed_441
Genes (97): ADAMTS8, ADCY2, AMOTL1, ARMCX1, ATL1, BCHE, BRI3BP, CALCOCO1, CAP2, CASP12, CLIP4, CMTM5, CNTN1, CRYAB, DPP6, DSTN, DTNA, DZIP1, FGF1, GASK1A, GDF5, GHR, GLRB, GRIK5, IGFBP5, IGIP, KCNK3, KCNT2, KLHDC1, KLHL38, LDLRAD4, LEFTY2, LEPR, LMO3, LOC728392, LONRF2, LRRC4C, LSAMP, MAB21L2, MAP6, MAPK10, MCC, MEIS1, MORN5, MYOM1, NCAM1, NEXMIF, NFASC, NLGN1, NPR3, NRXN1, PBXIP1, PCDH10, PCDHB4, PCDHGC3, PDLIM4, PDZRN3, PHLDB1, PHYHIP, PLIN4, PNMA8B, PRICKLE1, PRKD1, PSD, RAB9B, RGS9, RIC3, RNF150, RTL8B, RYR3, SERINC1, SFRP1, SLC22A17, SLC8A1, SLITRK3, SMTN, SOD3, SORCS1, SOX10, SPART, SPEG, SPOCK1, STUM, TACR2, TCEAL2, TCEAL3, TCF21, TMEM35A, TMEM59L, TOR1AIP1, TRAIP, TRPC1, VIP, VIPR2, ZBTB4, ZNF25, ZNF454
